Paper: PMC8977499
Gene lists read by software from the paper's tables and supplementary files (Rummagene). Names were converted to human gene symbols, whatever the organism studied; row order is not kept.

Column: mmc1.docx-1-Biomarker_ng_mL
Caption: Supplementary data 1
Genes (9): CCL2, CXCL8, CXCL9, IL10, IL17A, IL2, IL4, IL6, TNF
